Paper: PMC13810503
Gene lists read by software from the paper's tables and supplementary files (Rummagene). Names were converted to human gene symbols, whatever the organism studied; row order is not kept.

Column: v1.xml-TABLE_2-Protein
Genes (10): ITIH1, ADAMTS16, SRPX, EFEMP1, ELN, LGALS3, MFAP4, ITIH3, BTN2A1, ITIH4

Column: JCMM-30-e71468-s011.xlsx-S2-Unnamed_2
Genes (1938): SFRP4, FCGR2B, IL5RA, S100A4, GPA33, SEL1L, SLMAP, IL17F, TXNRD1, SCGB1A1, NAGPA, POSTN, CEACAM19, VWA1, BSG, LPCAT2, PXDNL, IL15RA, LIPF, CSF3R, SMPD1, DNAJC6, KIR2DL3, PTH1R, CD300LF, MMP8, IL19, LDLRAP1, SCARF2, PINLYP, PLCB2, ACOT13, TMEM132A, ARFIP1, IL20RA, TGFB1, PILRB, ERI1, SLA2, PCOLCE, PLB1, CTSB, APRT, CLEC1B, GALNT2, CD101, PTPRF, CHL1, FGFR4, CNTN1, MAGED1, DNAJC21, AHNAK, CRYM, VEGFD, WFIKKN2, MARCO, RET, AARSD1, PCDH17, CTSF, ADAMTS8, CTRC, LTBP2, GPIHBP1, PDCD5, S100G, MUC2, MCEMP1, TBC1D17, DPEP2, RARRES1, CRYGD, SCAMP3, AFAP1, ARB2A, SAXO6, TIE1, CLEC4D, SOD1, LONP1, PENK, TIPE2, IGSF21, CD200, INPP5D, FCAMR, APOD, HEG1, RBP1, PPP1R14A, VCAN, PCDH1, TNFRSF8, SLAMF1, ANGPTL3, BTC, LILRA6, MMP3, LAMP3, PSMG3, ESM1, DDI2, TNFRSF21, FLRT2, TBC1D23, CD274, ANXA5, SLC39A5, SEC31A, CNDP1, VWF, CHCHD10, TFF1, IDI2, AMN, MUC16, PLXNB3, LEFTY2, MCFD2, LPA, LYPD8, PGA4, ATG4A, NCR3LG1, CDKN1A, FCRL6, LRIG3, EPHA4, CHMP6, PPP1R14D, SLC16A1, STAT2, PIK3IP1, SCARF1, PSMD9, SHISA5, NIT2, COMMD1, TNFSF12, DSG3, SERPINI1, CHAD, BLVRB, CRISP2, ISLR2, SERPINF1, MATN3, ENTPD5, CEACAM1, CPA4, CASP9, EIF4G3, GMPR, ACRBP, NUCB2, SNED1, PDE5A, FGFR2, CEACAM6, SFRP1, ZBP1, CCL28, RILP, PRKAR2A, RNASET2, IPCEF1, SPINK8, GLT8D2, FLT4, CD27, GRN, MYOM2, TXNDC5, BPIFA2, YOD1, TDP1, CCL2, FCRL5, C1QL2, LIFR, MFAP5, CD5, PNLIPRP1, PTPRH, TNFSF11, CA5A, CD28, GP1BA, PMVK, TRIM25, NT5C3A, SH2B3, PPP2R5A, C3, LAIR1, TNFRSF13B, VSIG10L, PAPPA, OSCAR, FRZB, KRT5, CES2, VEGFA, AFM, PTX3, DKK3, MAVS, HMCN2, NRCAM, GAS6, VSIG4, PGLYRP4, TNFRSF6B, CCL26, FKBP5, TGOLN2, ENG, CRTAM, RALY, SNX9, CST1, KLK1, ADAMTS13, SUMF1, ADAMTSL5, TIGIT, ERBB4, PROCR, DNAJB1, ADAM15, CD207, SPARCL1, SH2D1A, SCRN1, HMBS, BLMH, IL32, MMP1, VCAM1, ADGRE5, GGT1, CD14, ICOSLG, ITM2A, C1QTNF9, RNF43, AKR7L, VASH1, KIR3DL2, IL12RB1, KDR, CLSTN3, IL13RA1, SPRY2, SUSD5, SCGN, SIGLEC5, BCAT1, COL6A3, FCRL3, ITPR1, GAS2, ST3GAL1, FASLG, PSAP, PILRA, CEMIP2, CALB1, COL24A1, COL15A1, TCN1, RANBP1, CXCL14, CAT, MTHFSD, TXNDC15, PPL, NOTCH2, MAN1A2, IFIT3, C6orf58, PADI2, TIMP4, LAYN, NFU1, PEAR1, PKD1, MASP1, XCL1, CD84, ANGPTL4, TMPRSS11D, ITGA11, TCOF1, UBAC1, CXCL6, MDGA1, SFTPD, EIF2AK2, GIT1, F11, RTBDN, PFKFB2, SLC39A14, PAG1, EPHX2, MTUS1, HLA-A, TRAF2, SNX18, PTK7, LRTM2, LRRN1, STXBP1, CDCP1, MAMDC4, TMPRSS5, CANT1, HGFAC, PIGR, CCDC134, TALDO1, ADAM12, LRG1, CFB, ATP6V1G2, RAB33A, LGALS1, GATD3, SIL1, HEBP1, NFATC1, GLA, CA12, CLUL1, SHH, WARS1, HSPA1A, IGHMBP2, FAS, MCEE, DPP4, MRC1, KLK12, SERPINC1, ATP5IF1, SHBG, OMG, CASP3, IGSF8, SORT1, CYTL1, IFNGR2, DPT, GCNT1, PRSS27, EPHA2, PON3, FKBPL, ADAMTSL2, CEACAM16, SEMA3F, ATOX1, CCN1, SLC27A4, C2, ABCA2, CLIP2, APOBR, VSTM1, KLK14, NEO1, CXCL5, SERPIND1, GIPC3, DPP10, JAM3, CNPY4, CHLSN, MAP2K1, ENPP7, WFDC2, DNER, NBL1, PDGFA, MGLL, CDH2, CEACAM20, CALCOCO1, IL33R, RILPL2, PMM2, BMP6, LY9, SIRPA, CPQ, TYMP, TLR3, PROC, CHRDL2, NHLRC3, ERBB3, ECHDC3, KLK13, TNFRSF11A, PADI4, NCAM2, MTSS2, TSPYL1, COL28A1, DNPEP, MICALL2, PTPRM, PDGFRB, VAMP8, DTD1, ADH1B, WASF1, M6PR, ERP44, CCL19, HRG, NEXN, IL22, ACAA1, ASPN, RSPO3, SERPINI2, PROK1, MYDGF, RHOC, CELA3A, POF1B, CLEC14A, FABP6, ITIH1, RSPO1, ADAMTS15, HLA-E, SCN4B, PRKG1, CD300LG, ASGR1, HBQ1, CTSL, PAMR1, FGR, APPL2, CA6, APCS, GSTP1, LILRA2, FGL1, DIPK2B, CCL13, SGSH, AGRP, IDUA, RGMA, GRP, SERPINA12, PRDX6, SPINK6, AFP, PARD3, OSMR, NFASC, LCN15, CPXM1, SLAMF7, FUT8, HCLS1, CCN5, PRDX5, ZFYVE19, MET, ADAMTSL4, AKR1C4, MAPK9, PTPRS, CD6, TFPI, IGF2R, PPM1F, PTN, BNIP3L, KLK10, ITGA2, ATRN, PRTG, ICAM2, YAP1, CRIM1, ANGPTL1, PLIN1, DYNLT1, CA1, CERT1, PLXDC1, KLK8, CASP7, NELL1, SERPINA7, CFH, TIMP1, FXYD5, ACY1, TYRP1, TYRO3, CTSE, PNMA1, OGN, ICAM4, OGA, CTRL, IDS, KEL, AHSG, OSM, THTPA, VCPKMT, DAG1, ADA, CA9, KHK, LCN2, SERPINA6, SIGLEC6, PON1, NCR1, EDA2R, GIPC2, ATXN3, MELTF, KLK4, STAB2, CPM, ERBB2, SPON2, ARSA, SCG3, CD38, S100A3, SIRPB1, GUSB, PCDH9, VNN2, CD79B, MAPK13, TBCA, CDHR2, VAT1, B4GALT1, SEPTIN9, ODAM, TPK1, NHERF1, CLEC3B, GP2, ANXA2, RABEP1, PPCDC, TP53I3, IL17RB, GCHFR, INSL4, LAIR2, KIAA0319, ANG, TNFAIP8, BAG3, OLR1, CASP10, CSF2, TACSTD2, DKKL1, LECT2, SLIT2, MME, CEP152, CC2D1A, DCC, MMP9, CNTN3, SHPK, SPON1, SPP1, DKK1, CXCL12, VSIG2, FAM3D, EBAG9, HEPH, SERPINA9, HADH, GASK1A, IFI30, PDCD6, TFPI2, EIF5, MAP2, PRDX1, GPRC5C, CEACAM21, ALDH3A1, MAX, LRRC25, OXT, TRIM40, ENAH, LRRFIP1, PGD, CCL4, LILRB1, CTSZ, NMNAT1, GRK5, HDGF, DAPK2, KIR2DS4, PECR, BPIFB2, SERPINA4, HSD17B14, KIR3DL1, GSTT2B, SLITRK2, CCN4, MSRA, TMEM106A, TNFRSF14, EPS8L2, SSC5D, IL7R, CXCL13, TNFRSF9, AMPD3, CD48, WWP2, IL4R, PKN3, NPHS1, CLEC7A, P4HB, TREM2, CD55, CCN3, ACVRL1, LCP1, ACADSB, CWC15, SHMT1, CD40, CD226, CBLN4, ALPP, NPTX1, SPINT3, NOMO1, INPP1, B4GAT1, CXCL8, IL18R1, FUOM, GOLGA3, AAMDC, SERPINF2, INHBB, SERPINE1, VGF, ASPSCR1, DTYMK, SKAP1, ECI2, THPO, RNASE6, TBCC, ACP6, AHCY, ANXA3, KLK6, BCL2L15, NUDT5, S100A16, DNAJB6, FAM3C, GZMH, HAVCR1, UMOD, MOCS2, TIGAR, C2orf69, SDHB, LACTB2, CCL14, TNXB, COL9A1, TLR1, DBH, BPIFB1, C1orf56, BCAN, ITGAL, SCRG1, PRCP, SPOCK1, PYDC1, FAP, CNTNAP2, FXN, NPTX2, HBZ, GFRAL, GSTA3, APOE, LZTFL1, VSIG10, NOS2, FOLH1, FABP4, PLIN3, SOD2, CCL7, NAGA, RP2, FKBP4, PBLD, BTN3A2, GIMAP7, KLRF1, SORCS2, PAFAH2, CDC27, ADGRB3, ATXN10, GGH, REG3A, PRSS8, CACYBP, RAB6A, FGF5, XPNPEP2, ACY3, DBI, SAA4, DNPH1, TPPP3, GMFG, MBL2, TNFSF14, FCRL1, PON2, CA14, NOS1, REG1A, MFAP4, TNFSF10, ADAM23, ADAM22, HYOU1, THOP1, CSF2RB, CGREF1, SOST, PKD2, HIP1R, GALNT3, CSF3, GFRA3, EDIL3, ACP1, ITGBL1, FADD, PALM, TGFB2, AMIGO2, LCAT, NECTIN2, PLXNA4, XRCC4, PGF, LY96, TPR, GLRX, ARG1, TGFBI, GUCA2A, FCN2, F3, PTPRN2, STC1, CD1C, TJAP1, NTRK3, TCL1A, CTF1, RAB44, SERPINB5, VTCN1, PLA2G15, PAXX, SPAG1, CLEC4C, RNASE3, ARG2, NPPB, EFCAB14, PLA2G1B, COQ7, CRACR2A, TNFRSF11B, CFI, ITGA6, SELPLG, ITGB5, CD248, FSTL1, NPL, BTD, GNAS, GSN, C9, SERPINB8, STK4, NPY, NXPH3, CX3CL1, BIRC2, MZB1, PTPRR, CSPG4, CHGA, DLL1, CTBS, LTB, LPL, SRPX, EPHB4, MMUT, CENPF, VSNL1, MSTN, CEACAM8, AK2, FABP9, THBS2, SDC1, SIGLEC1, ECM1, S100P, AP1G2, FGF21, GALNT10, EHD3, RABGAP1L, ACADM, RBKS, OMP, TOP2B, MOG, EIF2AK3, HPCAL1, GART, CA11, TREML2, OBP2B, ADGRD1, OGFR, EPHB6, GGACT, PSTPIP2, UNC5D, SPARC, RASSF2, SNX2, BCAM, HGF, COMT, CD59, PLA2G2A, SEMA4C, OPTC, CCER2, MPO, BCHE, NME3, IL36G, CLU, SNAP25, SUSD2, F7, CTSO, ERN1, CD36, NUMB, IL10, BTN2A1, RNF149, ALCAM, CBS, SLAMF8, SLAMF6, CD7, TPP1, GPR158, MEP1B, GP1BB, CAMKK1, PALM2AKAP2, LAMP2, ENTPD6, HMOX1, THBD, LRIG1, ENO3, SPINK4, TNFSF8, CRYZL1, APEX1, CRADD, AHNAK2, RNASE1, LGALS3, BLNK, PDCD1LG2, GGCT, LRRC37A2, SPINK1, ART5, PRDX3, EDN1, LAMP1, PCSK7, CLC, LYVE1, CTSV, HRC, ANGPT2, UBXN1, NRP1, F2R, ADGRE1, SUGP1, FNDC1, SEPTIN8, F10, VEGFC, LILRB2, IL1RN, RPL14, ICAM5, PKLR, IST1, DPY30, VWC2L, PRTFDC1, PPBP, ADIPOQ, FIS1, FURIN, COL3A1, PDIA4, PI3, CREG1, HPGDS, IFNGR1, SV2A, IRAK4, DDT, LRP11, CAPS, ADAMTS16, SFTPA1, NFKB1, MTHFD2, CCL22, CCL16, FBLN2, GSR, FTCD, PDZD2, MFGE8, PRR4, MIA, IGBP1, CD22, AZU1, LILRB4, TSPAN15, EPHA1, CLEC1A, F2, CLIC5, PSME1, BMP10, CST7, ROBO4, SPINT2, ITGB6, QPCT, CPE, SSC4D, HDDC2, NCAM1, DCTPP1, CD2AP, ACAN, FGFBP3, CCL11, PLAUR, COL1A1, CCL21, SIGLEC7, S100A11, TINAGL1, PHYKPL, SDK2, OCLN, TXNDC9, KIR2DL2, CASP8, LACRT, TNR, CD63, IDO1, L1CAM, LTA4H, ITIH4, CXCL10, RIGI, DTX3, NCS1, RPE, KLRK1, PTRHD1, DDR1, ANXA11, ALDH5A1, TNFRSF17, CEP43, TST, PCBD1, IGSF3, PDCD1, VSIR, THBS4, DDC, ABHD14B, PEPD, COCH, CCL24, PSRC1, FABP2, IGFBP7, CST5, DCXR, PRG3, NCAN, ASAH1, REG4, FKBP1B, MDK, CLEC5A, WNT9A, LGMN, OPHN1, NECTIN4, ICAM3, SDC4, PTS, IL36A, CD209, MPHOSPH8, SPINT1, BOLA1, KLK3, MUC13, KIF1C, ST6GAL1, FABP1, CTSH, SERPINB1, SEZ6L2, PTPRB, CLGN, PLTP, PDZK1, VEGFB, C1S, TXN, CDH3, AGXT, DFFA, RNASE10, IL7, AGT, CHRDL1, DAPP1, ELAC1, SERPING1, COL18A1, CRH, SDCCAG8, IL10RA, PLEKHO1, SELENOP, ITIH5, NAGK, KLK11, PLAU, ENTR1, DSC2, COL5A1, ORM1, UROS, TNFSF13, JAM2, PVR, CD80, FKBP14, FST, IL12B, CD5L, LTBR, FCN1, APOA1, CKAP4, LAMA4, NBN, CACNB3, NID1, MSMB, C1RL, NUB1, SUMF2, GFER, CLEC4G, CA2, MLN, CELA2A, CFHR2, SH3BP1, LBP, KYNU, CDH5, ARHGAP45, CALCOCO2, FKBP7, APOL1, CLPS, CALCA, CES1, NPTXR, LRRC38, PF4, HPSE, MMP12, CNP, GBP1, BACC1, CD40LG, IMPA1, FAM20A, NID2, NOTCH3, DECR1, RBP2, SESTD1, CDNF, TEK, SOD3, PSME2, C4BPB, PSMG4, TMED8, C1R, HSBP1, RBP7, BRSK2, CTHRC1, EZR, PI16, CLEC10A, NFKBIE, CLEC4A, INSL5, IL20RB, EVI5, RTN4R, ARHGEF5, CD244, CAPG, CRELD1, MGMT, CLEC12A, ADAM8, ACE, SERPINA11, CFHR4, BAIAP2, CD276, NT5C, ANGPT1, CHIT1, CEP20, FCRLB, C2CD2L, APOA4, MEGF9, SMAD3, TG, FGA, GP5, SERPINB9, PLA2G4A, A1BG, MINK1, NRP2, VASN, TLR4, LGALS9, ENPP2, SEMA4D, SCPEP1, PZP, VNN1, SAMD9L, AREG, CTSS, IL22RA1, TWF2, SPTLC1, RPA2, MSLN, PRSS53, SPRED2, SIGLEC10, CCDC80, FAM171B, CTSD, DRC8, CD72, NADK, ARSB, KRT19, ERMAP, VMO1, TSPAN1, PODXL2, ESAM, CXCL1, IGDCC4, SLC4A1, TNFRSF12A, CD302, STX7, CD300C, TRIM5, ADAMTS4, EGFLAM, GDF15, CSF1, MATN2, NCF2, GPD1, ACOX1, GBP4, SLURP1, ITIH3, CD160, SMOC2, ADM, SLITRK6, CDH15, TNFSF13B, CEP85, FCGR3B, TCTN3, CPPED1, PARP1, USP8, PNLIPRP2, EGLN1, POMC, GZMA, ANKRD54, FLT3, EFNA4, FGF23, PSG1, EFNA1, MIF, HS6ST1, CDA, ITGAV, CYB5R2, TGFBR3, IGFBP3, TNFRSF10C, HYAL1, GPNMB, SUOX, LILRA5, BANK1, TPSAB1, CEACAM5, CIT, LY6D, DDHD2, COLEC12, IMMT, RWDD1, PRSS2, OLFM4, FSHB, UBE2L6, C5, KLK15, LY75, FGF2, VTI1A, CRISP3, FOXO1, HEXIM1, TNF, GNPDA1, TIMD4, GFRA1, ANKMY2, CD46, VIT, CFD, CDON, APOA2, KAZALD1, NFE2, HAVCR2, CCN2, CA3, ENSA, CBLIF, ELN, IL6ST, REN, EPPK1, F13B, PROS1, CCL18, GFAP, PARK7, PLA2G10, DSCAM, ASAH2, CHMP1A, SCARA5, DGCR6, DSG2, THSD1, MANSC4, ITGB7, AMBN, PLSCR3, YES1, SUSD1, SAT2, PRND, GLB1, HMOX2, PLAT, MRI1, PRRT3, ADD1, SMPDL3A, SERPINH1, RABEPK, ICAM1, LMOD1, TF, TAFA5, MINDY1, AGER, SCGB3A1, CXCL16, RECK, MYOM3, CST6, BIN2, C19orf12, GBP2, LRCH4, CES3, SERPINA1, TMPRSS15, AOC1, ADA2, NAAA, IL17D, ASRGL1, PDGFC, NT5E, EREG, HSPG2, ACHE, BOC, LEPR, PCDH7, EFHD1, PCDH12, DRAXIN, CPA1, NAP1L4, ITGAM, TPSD1, COL2A1, NOTCH1, CHAC2, FOLR2, S100A14, PDGFRA, BGLAP, GPR15LG, CNTN4, SORD, GMPR2, PVALB, SPESP1, ARHGAP25, CD200R1, SELL, PAEP, CPXM2, LYAR, SPRR3, C1QTNF6, TRDMT1, LAMB1, GHR, C7, PRELP, ART3, ZBTB16, DKK4, NELL2, TP53, HS1BP3, LGALS8, FUCA1, GC, LTA, AMY2B, HSDL2, ACTA2, VWC2, AIF1, CPVL, VSTM2L, TCN2, MTIF3, CDH17, CRNN, REEP4, GRHPR, IL10RB, BST1, PSCA, SMOC1, FGFBP2, ROR1, MST1, C8B, NRTN, IGSF9, RRM2B, GALNT7, FOLR3, EDDM3B, ADGRG1, PHACTR2, CA13, LGALS3BP, ACP5, CD4, DDAH1, KYAT1, PIK3AP1, MANF, IFNAR1, HNMT, FOXJ3, RAD23B, SEMA7A, CDHR5, PODXL, ATRAID, FABP3, APOF, IL33, MAMDC2, REG3G, FN1, ARHGEF10, PRTN3, CD300E, SNX15, DPP6, REG1B, PDIA5, RBPMS2, ULBP2, VAV3, KLRD1, TIMP3, AKR1B1, LILRB5, MECR, OSTN, CDHR1, TTR, IL16, IL1R2, THY1, TNFRSF10A, LATS1, KLRB1, RBM17, QDPR, CCL3, SELP, CFHR5, CELSR2, BTN1A1, IFNLR1, TFF3, S100A12, CSTB, C1orf116, LRPAP1, STX16, PTGES2, B3GNT7, EHBP1, CSF1R, CPB2, GGT5, ELOA, PRDX2, GIMAP8, BMPER, APP, FCER2, CRHBP, ROBO1, SCLY, SUSD4, ISM1, APOM, SETMAR, IL17C, RETN, UPB1, PTGDS, FETUB, BCR, CHCHD6, ECHS1, TGM2, CTRB1, CCL8, ST13, NUDT2, MMP7, NHERF2, SNAP29, MVK, DPEP1, CALCB, CD86, ASGR2, DMP1, IL2RA, PSAPL1, TGFBR2, FBP1, DSG4, DNMBP, GAL, CMC1, TFF2, NAPRT, PIBF1, GNLY, PEBP1, FCRL2, KLB, RELT, GRAP2, KIT, ENO2, HAGH, DPP7, DOC2B, CD74, SH3GLB2, PAM, CCL25, IL1RAP, IGF1R, EGFR, C1QTNF1, CST3, PRKAB1, LAG3, GNPDA2, CCL15, CPOX, SLITRK1, GDNF, GSTM4, TFRC, RBP5, SWAP70, TNFRSF4, GAGE2A, PYY, CALB2, NINJ1, ROBO2, CHI3L1, IL17RA, AIF1L, SPINK2, TOR1AIP1, MEGF10, AMOTL2, HJV, DNM1, CD109, ADH4, FES, TIMP2, TSC22D1, GFRA2, TK1, MAPKAPK2, XG, TPMT, GZMB, F12, CD164, GRIK2, MEP1A, FCGR2A, IL31RA, ACE2, INHBC, GSTA1, ENDOU, GORASP2, CD177, LYSMD3, DARS1, SERPINE2, MDH1, CD164L2, SERPINB6, SIGLEC8, PACS2, UROD, RLN2, TREH, PLXDC2, CCL5, SELE, TNFRSF1B, RAB11FIP3, TIMM10, PER3, SIAE, CCL23, MILR1, PGLYRP2, MYOC, GP6, ABO, AMY2A, CARHSP1, RNASE4, TDRKH, FGFBP1, MERTK, PDIA3, MEPE, STX8, TGFA, ENPP5, BST2, COL4A1, ENO1, NTRK2, MITD1, GPC5, OTOA, EGF, SERPINA5, CD70, CXADR, LUZP2, FCER1A, IQGAP2, CXCL9, GPC1, SCGB3A2, TNC, CLSTN2, FAM3B, TRIM58, MMP13, PTPRK, ACYP1, HLA-DRA, MXRA8, LGALS4, C1QA, F11R, CNTN2, IL36R, PRG2, APOH, NTF3, CDH6, FOLR1, CLMP, GPR37, NAA80, NSFL1C, KLKB1, GHRL, CD99L2, AGR2, PTPRC, AXL, LILRA3, HS3ST3B1, USP28, PCDHB15, CIAPIN1, MMP10, CETN3, SULT1A1, CILP, DHRS4L2, SERPINA3, STC2, PM20D1, CRIP2, OMD, CCL27, ALDH1A1, PRAP1, DBNL, GCLM, APOC1, HSPB1, CD34, GPHA2, TNN, WASF3, AMBP, DUSP29, TNFRSF13C, MEGF11, ITGB2, TNFRSF10B, IL27, LYZL2, CR1, GOLM2, ARL2BP, CD69, RTN4IP1, WFDC1, KIRREL2, WIF1, CNTN5, CD163, ZP3, LYPD3, GLRX5, CD58, STAMBP, CDSN, KITLG, EPO, ENTPD2, MCAM, PLG, IGFBPL1, LHPP, ENPEP, PTPRZ1, NIT1, TEX101, CLEC11A, CRYBB1, AOC3, LPO, CPB1, CD8A, ANPEP, RAB2B, CRELD2, CLEC4M, IL1R1, DNAJA4, ADGRE2, IL34, GLO1, CCS, SEMA6C, LXN, NUDT16, RARRES2, PRSS22, CPA2, MAP4K5, ADAM9, C1GALT1C1, DCBLD2, APBB1IP, TNFRSF1A, IGFBP6, RIDA, CXCL17, EGFL7, TNFRSF19, SNCG, UXS1, ACRV1, OPLAH, COMP, FAM13A, WFIKKN1, PLXNB2, TEF, QSOX1, IL18, ERC2, SFTPA2, CCDC50, CEP112, HSPA2, S100A13, TTF2, PXN, NPDC1, CD83, CDH23, GM2A, RALB, ESYT2, AGRN, WASHC3, EDAR, SPINK5, CD300A, IL18BP, SEZ6, SF3B4, SYTL4, CR2, ANGPTL7, MAN2B2, FCAR, NPC2, MPI, CHGB, FSTL3, BID, NMI, CXCL11, PCSK9, LSP1, IL6R, SBSN, CEP170, FABP5, TSPAN8, LTBP3, ITPA, IGFBP2, TRIM21, SEZ6L, VAMP5, CCL17, CRTAC1, CA4, GALNT5, ECE1, MSR1, DOK2, EXTL1, F9, RGMB, MAD1L1, FHIT, AKT3, FBN2, PLA2G7, METAP1D, LHB, SCARB2, C1QTNF5, PTGR1, SSNA1, CFP, TNFAIP2, DXO, RNASEH2A, CLEC6A, CD33, SIGLEC9, HS6ST2, SULT2A1, CCL20, EBI3, SYAP1, ENPP6, PGLYRP1, FLT1, WFDC12, DLK1, SIRT2, KLK7, CTSC, TACC3, EFEMP1, TMEM25

Column: JCMM-30-e71468-s015.xlsx-3C-Unnamed_1
Genes (25): THBS2, BTN2A1, TNFSF12, EIF2AK3, ITIH1, HLA-E, ADAMTS16, ATRAID, ENPEP, EFNA1, EFEMP1, ITIH3, ABO, MFAP4, ALCAM, ITIH4, ELN, TXNDC5, CCN3, F13B, GGT5, SRPX, BMP6, TGFB2, CFHR2

Column: JCMM-30-e71468-s003.xlsx-3D-Unnamed_1
Genes (22): MFAP4, ITIH4, EFEMP1, EIF2AK3, TXNDC5, ADAMTS16, EFNA1, ABO, TGFB2, CFHR2, ITIH3, THBS2, GGT5, ALCAM, ATRAID, F13B, ELN, BTN2A1, ITIH1, TNFSF12, CCN3, ENPEP

Column: JCMM-30-e71468-s005.xlsx-S8-Unnamed_1
Genes (27): ITIH3, HLA-E, BTN2A1, ALCAM, ADAMTS16, EIF2AK3, SRPX, TGFB2, ITIH4, GGT5, THBS2, CCS, ABO, EFEMP1, ELN, CCN3, ENPEP, EFNA1, ITIH1, ATRAID, CFHR2, TXNDC5, BMP6, TNFSF12, LGALS3, MFAP4, F13B

Column: JCMM-30-e71468-s005.xlsx-S8-Unnamed_12
Genes (20): SLC50A1, ALCAM, SRPX, TNFSF12, EFEMP1, LGALS3, CCN3, BTN1A1, ITIH1, ABO, F13B, ITIH3, CCDC87, BMP6, MAPK7, ELN, ATRAID, CFHR2, ENPEP, EIF2AK3
